Paper: PMC11549486
Gene lists read by software from the paper's tables and supplementary files (Rummagene). Names were converted to human gene symbols, whatever the organism studied; row order is not kept.

Column: 41525_2024_Article_445.nxml-Table_5-Genomic_results_Liggins_NBG_-_Acute_care_genomic_research; 41525_2024_Article_445.nxml-Table_5-Variant_type_mode_of_inheritance
Genes (7): FAM111A, KLHL40, NDP, NLRP1, PCSK1, PTPN11, VIPAS39
